Paper: PMC10329348
Gene lists read by software from the paper's tables and supplementary files (Rummagene). Names were converted to human gene symbols, whatever the organism studied; row order is not kept.

Column: 12967_2023_4308_MOESM1_ESM.pdf-4-Dataset_1_102_GG4_cases
Caption: The study included **1**  Additional file 1: Figure S1. Distribution and classification of the gene alterations found in the 102 sequenced GG4. cases. A) Distribution of the type of alterations (e.g. missense mutations, nonsense mutations, deletions, amplifications, multihits, complex events) and frequencies for the 20 genes most frequently found altered are shown. The number of sequenced cases found altered for each gene is also shown. Figure S2. ML model obtained by considering somatic mutations involving genes belonging to the PI3K-AKT-mTOR signaling pathway (WP3844). A) Feature importance ranked by the "mean absolute magnitude" of the SHAP values of the model obtained for the 71 GG4 cases with available TMB values using a dataset (dataset 4) that included 27 features constituted by 16 genes, 10 clinical and surgical variables and the biomarker TMB. This selection was chosen in order to circumscribe the ML approach to the genes belonging to the PI3K-AKT-mTOR signaling pathway (WP3844). Upper panel: mean absolute values corresponding tothe magnitude of feature importance. Lower panel: summary plots for SHAP values; for each considered feature, a single patient is represented by one point. Along the x axis the position of a point corresponds to the logarithm of the mortality risk associated with that feature for a specific patients. This value corresponds to the impact that the feature had on the model output for that specific patient. Along the y axis, the different features are disposed according to their importance corresponding to the mean of their absolute SHAP values. Features with the higher importance are disposed on the upper part of the summary plots. Data clusters with SHAP values around zero indicate low impact on the model. SHAP, Shapley Additive exPlanation. B) Circulating barplot recapitulating the contribution in predicting OS of clinical/surgical parameters, TMB values and somatic gene mutations included in the model. Figure S3. Impact of TMB on survival in the TCGA high grade glioma series. 1 Kaplan-Meier curves comparing the OS intervals of cases with high TMB (TMB ≥ 1.7, red line) and cases with low TMB (TMB <1.7, blu line). The p-value reported refers to the log-rank test. Table S1. Clinical characterization of the GG4 cohort (102 cases). Table S2. Categorization of variables in datasets. Table S3. Dataset name and composition of the datasets used with the relative reported metrics from xgboost analysis. Table S4. Detailed lists of clinical/surgical variables and gene alterations composing datasests employed for the xgboost analysis
Genes (68): CDK6, BRAF, CEBPA, CASP8, BCL2L2, ANKRD26, ATM, AURKA, BLM, CDKN1A, CD276, ARID1A, CALR, ASXL1, BARD1, BRCA1, AXL, CBL, CARD11, BCL2L11, AKT2, AXIN1, CD79A, ATRX, ACVR1, CDKN2A, ARAF, BCR, BMPR1A, CCNE1, BIRC3, ATR, ADGRA2, BRD4, ACVR1B, CCND3, CHD2, BCOR, ARID2, CDKN2C, CDKN1B, BRIP1, BCORL1, BCL6, AR, CDK12, ARFRP1, BBC3, ALOX12B, ABRAXAS1, AXIN2, CD74, ASXL2, BRCA2, AKT1, ARID1B, CDH1, AURKB, ANKRD11, APC, AMER1, B2M, BCL10, ARID5B, BAP1, CDK4, CD274, ALK

Column: 12967_2023_4308_MOESM1_ESM.pdf-4-Dataset_2_102_GG4_cases; 12967_2023_4308_MOESM1_ESM.pdf-4-Dataset_3_71_GG4_cases
Genes (68): MET, NUP93, EGFR, NOTCH2, PBRM1, ATR, NOTCH3, CSF1R, JAK2, FANCD2, GRIN2A, BRAF, EPHA5, BRCA2, MTOR, DICER1, ARID2, CUX1, KDM5A, ERCC2, CARD11, ARID1B, NFE2L2, ALK, MGA, GABRA6, ERCC3, MED12, NF1, ERCC4, MSH6, ATRX, DNMT3A, CDK12, DNMT3B, MSH3, FGFR4, NOTCH1, ATM, BCL6, IDH1, MST1, BLM, BRIP1, INSR, CBL, PIK3C2G, AXIN2, LATS1, MDC1, NTRK1, BRD4, AXL, MST1R, GNAS, MAP3K1, NCOR1, NUTM1, FANCA, NOTCH4, EPHA3, CREBBP, LZTR1, LRP1B, EPHB1, GEN1, ANKRD11, FAT1

Column: 12967_2023_4308_MOESM1_ESM.pdf-4-Dataset_4_71_GG4_cases
Genes (16): BRCA2, MSH6, NF1, TSC2, PLCG2, RB1, CBL, BRAF, PIK3C2G, TP53, PIK3CA, PTEN, MET, ATM, EGFR, PIK3R1

Column: 12967_2023_4308_MOESM1_ESM.pdf-5-EGFR
Genes (19): LRP1B, MGA, FAT1, NF1, PTPN11, NOTCH3, TSC2, TP53, CREBBP, POLE, ALK, BRCA2, TET2, PIK3CA, PTEN, FANCD2, BRAF, PLCG2, SPTA1
